Paper: PMC5969230
Gene lists read by software from the paper's tables and supplementary files (Rummagene). Names were converted to human gene symbols, whatever the organism studied; row order is not kept.

Column: PMIC-18-na-s001.docx-0-Gene_name
Caption: Supporting Information  Click here for additional data file
Genes (45): ACAP2, ACTBL2, ALB, ALDOB, BPIFA2, BPIFB1, BPIFB2, C6orf58, CA6, CEP135, CLU, CYCS, DRG1, EXPH5, FBXW9, FCGBP, G6PD, GSTM4, IDH1, JCHAIN, KIAA1217, LCN1, LCP1, LPO, MDH2, MSN, MUC5B, MUC7, MYO9B, NQO1, PATJ, PIGR, PIP, RIF1, S100A8, SBNO1, SERPINB1, SMO, SOX2, SPG11, SYCP2L, TGM3, TRPV3, YWHAE, ZG16B

Column: PMIC-18-na-s001.docx-1-Gene_name
Caption: Supporting Information  Click here for additional data file
Genes (48): ACAP2, ACTBL2, ALB, ALDOB, BPIFA2, BPIFB1, BPIFB2, C6orf58, CA6, CEP135, CLK1, CLU, CXCR5, CYCS, DRG1, EXPH5, FABP5, FBXW9, FCGBP, G6PD, GPI, GSTM4, H3-3A, JCHAIN, KRT4, LPO, MDH2, MUC19, MUC7, MYO9B, NQO1, PDZD7, PIGR, PIP, PYGL, RIF1, S100A8, SBNO1, SERPINB1, SLC30A3, SOX2, SPG11, SPOCK2, TGM3, TRPV3, YWHAE, YWHAZ, ZG16B
